Source: Rummagene, which extracts columns of genes from supplementary tables. Genes are given as human symbols even where the study used another organism, and not in the table's order.

Genes (18): FGG, FOS, FOSL1, FOSL2, FST, GDF15, IL13, IL31, S100A8, S100A9, SERPINE1, SOCS3, STAT1, TIMP1, TIMP2, TIMP3, TLR3, TNFRSF11B
Column: MBO3-15-e70226-s001.docx-0-Molecular_name

Paper: PMC12849204
